Paper: PMC12042558
Gene lists read by software from the paper's tables and supplementary files (Rummagene). Names were converted to human gene symbols, whatever the organism studied; row order is not kept.

Column: 12885_2025_14205_MOESM1_ESM.xlsx-Sheet1-Supplementary_file_2_Univariate_cox_regression_of_HOXB8-derived_molecules
Genes (100): PDZK1IP1, RNASE7, HOXA5, RAB27B, GPR15LG, TUBA4A, S100A8, CFAP36, VPS37D, LYPD3, SERPINB1, MISO1, LYPD5, PCYT1B, GAP43, IL4R, SACK1G, CYB5R1, KRT6C, HOXB2, PLA2G4E, TENT5B, TMEM79, MSI1, ADGRF4, DHRS1, DYNC1I1, JAKMIP2, RAB6B, MRPL33, GJB3, SYT1, SFN, EPGN, PXYLP1, BRSK1, UNC119, CHST10, MSX1, TMEM74B, S100A9, PROM2, C1orf56, VAX2, GSDMC, COLGALT2, KCNK6, HOXB9, LY6D, ZNF185, ELL2, DLX6, HOXB7, GJB5, NIPAL4, SACK1A, GDF11, AQP3, HOXA13, HOXB6, ADD2, KRT6A, TGM1, HOXB5, SV2A, POU6F2, DNAH14, UQCC6, KRT16, IGSF11, ACTR3B, SULT4A1, CRYBG2, HEPHL1, HOXB3, B4GALNT4, EPHX4, GNAZ, HOXB4, CLIC3, C1orf116, KRT6B, DYNLT2, GJB2, CEBPZOS, RAET1G, GNA15, HOXA11, SLC35G1, NCCRP1, RAET1E, CLEC2L, FAXC, TMEM40, S100A14, KRT5, ARHGEF37, KRT14, CACNA2D2, HOXA10
